Gene lists read by software from the paper's tables and supplementary files (Rummagene). Names were converted to human gene symbols, whatever the organism studied; row order is not kept.

Genes (8): CRABP2, RBP1, RBP2, RBP3, RBP4, RBP5, RBP7, RLBP1
Column: nutrients-03-00063.nxml--Other_Designations
Caption: environment of the body they are usually found bound to specific retinoid-binding proteins (see **Table 1**)  Retinoid-binding proteins in the adult mouse aRBP4RBP3RBP1RBP2RBP7RBP5RBP6 bRLBP1

Paper: PMC3042718
